Paper: PMC10093041
Gene lists read by software from the paper's tables and supplementary files (Rummagene). Names were converted to human gene symbols, whatever the organism studied; row order is not kept.

Column: cells-12-01000.nxml--Unnamed_3
Caption: Tables S1 and S2, while potential upstream regulators were identified using Ingenuity Pathway Analysis (**Table 2**)  Potential upstream regulators of outcomes from activin A and BMP4 signalling identified using Ingenuity Pathway Analysis. The Z score cut off of ±1.8 was employed, with a Z-score ≤ -1.8 indicating inhibition and a Z-score ≥1.8 indicating activation. The predicted upstream regulators were categorized as: TGF-ß signalling components, other signalling components, or pharmaceuticals. (A): Key upstream regulators predicted to affect either activin A or BMP4 targets in each cell line. (B): Key upstream regulators predicted to affect both activin A and BMP4 signalling targets in either the TCam-2 or NT2/D1 cell line. The bold font denotes Z score differences >1 between the groups. Table S3 contains the full list of identified upstream regulatorsTGFB1SMAD4EGFbeta-estradiolMPA
Genes (10): FGF2 GDF9 BMP7 IFNG ESR2 BMP15 IGF1 BMP10 IL6 CXCL12

Column: cells-12-01000.nxml--B
Genes (14): LIF EGF TNF IL1A TGFB3 EGR1 KITLG IL1B SMAD3 NRG1 TGFB1 RELA OSM CXCL12
